Gene lists read by software from the paper's tables and supplementary files (Rummagene). Names were converted to human gene symbols, whatever the organism studied; row order is not kept.

Genes (67): PDIA6 FADD IDH1 TP53 RFWD3 TNFAIP3 HNRNPF EIF4EBP1 ID1 TNFRSF1B XRN2 LTBP1 CTSS HOOK1 KIF11 HMOX1 TXNIP CCT3 TGFBR1 TPM3 MAPKAPK2 TNIP2 RPS3 STAT3 IQSEC1 S100A10 PYCARD ZNF217 AURKA TRIP6 CALM1 TLR3 TP53I3 SERBP1 IRAK1 GBE1 CD74 RPS27L VIM ZC3HAV1 BUB1B IKBKB RCC2 RPS19 SLC25A1 RB1 OPTN EZH2 RPL4 TUBA4A UGDH PDIA4 PRPF40A SLC25A13 S100A4 PINK1 TYRO3 TNFRSF10B SYNCRIP TRIM24 S100A6 TNFRSF1A SOAT1 CALU CPSF3 YBX1 SLC16A1
Column: Table6.XLSX-Supplemental_Table_7-ANXA1
Caption: Click here for additional data file

Genes (591): CLINT1 TWF1 SGK1 C9 KRT86 PNKD RCN1 GOSR1 NQO1 G3BP2 RPL23A SOX17 FASLG TRA2A TANC2 CD40LG RFWD3 TNFRSF10A MAP1B CLTC AFP CHTOP CPSF3 NFAT5 MAP3K7 BCL2 LEF1 DNM1L TMOD3 TPM3 OTUD4 XRCC5 ZSCAN20 UCHL1 SACK1D GSDMD RIPK1 MMP13 SYNCRIP HNRNPH3 CERK CXCL1 TNFSF10 AMBRA1 PDCD6IP SLC25A5 CALML5 DNAJA2 PREB MAP1LC3A CHMP4B RPS4X KRT2 TRA2B MYH14 CHUK KRT1 GJB1 PRKAA1 MYL6B TMEM263 BIRC2 SLC25A13 NSUN2 TUBB4B HSPA8 DDX3X KIF11 RIOK1 MYC HSPA5 TRIP6 AP2B1 FLOT1 RARG XRCC6 RPS17 LACTB NUCLEOLIN MKRN1 RPS25 ADRM1 DIABLO RPS19 UHRF1 CAPZA1 HNRNPH1 H1-5 TCP1 ALYREF RPL9 FLT3 TUBB6 BID SLC30A9 MAPK14 SERTAD1 ATF4 SVIL TP53I3 SF1 ATXN2L RPS10 MAPK3 EEF2 RPL28 RPL22 HSPA1A EIF4B RBM14 CASP10 IL1A PRSS1 HTRA2 AP2S1 HEMGN EGFR TET2 EIF2AK3 COPB2 UGDH VCP TANK PAWR CTAG2 RPL4 KRT8 ZBP1 OGT PCBP1 PCM1 IL24 KLF6 GTF3C3 RPL3 BRD4 PSMA3 ESYT2 DSTYK CASP6 SEC16A IVNS1ABP UBL4A CTSL RPL26 PARP1 PIKFYVE G6PD LRP1 TP53 VDAC2 RPS27 HMOX1 SNRPF RNF31 GNLY RPL38 ZFP36 BAX KHDRBS1 RPS13 PLEC SIRT3 YBX1 RPL34 FLNC SRP14 LTBP1 IFNB1 SLC39A7 MPP1 LZTS3 SCYL2 HMGB1 TCOF1 TRAF3 KRT10 RPS23 C6 RPL13 TNF PELI1 PITPNA VIL1 HOOK1 CALU CTSH PKP2 SRSF6 MRPS12 CD74 NME8 CALM2 ERH ELP1 FUS PDLIM7 C20orf204 RPLP1 TXN HGF TNNT2 MAPK8 CASP2 STUB1 AIFM1 MYO6 PABPN1 AHR TYRO3 BCL2L1 TNIP3 S100A6 RPL17 HNRNPA1 PYCARD TUBB4A PINK1 AKAP8L TNIP1 SRSF10 SLC25A1 SOAT1 CTSS MTOR CLEC7A RPL39 RPL35 RPS29 MVP ZNF391 PSMC4 RPL15 RELA PRKAA2 FAS RNGTT RPS8 NFE2L2 TRAF5 BAP1 ACHE COXFA4 ACTB WDR77 KRT6A NFKBIA DPEP1 HSP90AB1 SIRT2 CUL4A TNFRSF10B CPSF2 HSP90AA1 CDK9 S100A4 CNBP NLRP3 OTULIN TRAFD1 BNIP3 MYL6 SIRT5 DIRAS3 TRAF6 ADAMTSL4 HRNR TMEM44 TNFAIP3 MYH9 MYO1C APC WRNIP1 HNRNPU MAIP1 MEFV CARD6 UBR2 SQSTM1 BBC3 MGA THRAP3 EEF1A1 NOD2 RB1 TUBA4A CDC37 IKBKG MAPKAPK2 AURKA UBC EGR1 LITAF RPL5 LIMCH1 RBMX LRRC59 MLF2 KRT19 ACTC1 HNRNPF TUBA1C GBE1 RPL23 RHOXF2 CCT6A AURKC LAMP2 RAI14 PRDX1 PALMD ELAVL1 DNAJA1 HSPA9 TRPM7 NOX4 CPSF6 TNFRSF1B DDX17 YWHAG MIF ZC3HAV1 ZKSCAN4 TRIM24 HPRT1 PPP1CB PRPF40A SP1 TAB3 SRSF9 FLOT2 AVEN IPMK RPS12 RBM14-RBM4 KRT9 TNFRSF21 CEP44 BECN1 HSPA4 AFG3L2 DYNLL1 VBP1 XRN2 RPL11 MYO5A LARP1 ZAN BDNF RPL29 RANBP2 ASIC1 TIMM50 CASP1 JAK1 EIF2A RPS3 TNIP2 IKBKE PDIA6 ATP5F1C TAB1 FKBP1A POF1B SHARPIN CHMP1A GSK3A SRSF3 CTSB SERBP1 CAPN7 ATG5 FNDC5 ESR2 PPM1B CYLD H2AC12 KRT14 LRRFIP2 TSC2 TNFRSF25 H1-10 RPL7 MAPK1 CRTAM MYCBP ATAD3A BUB1B SFTPA1 VIM IKBKB PNN RPL7A UTP11 AGFG1 BCLAF1 MPRIP ZNF217 GCC2 HNRNPL GSN IRAK1 KRT16 HNRNPA2B1 EMD NGFR CAD KRT7 SRSF7 PRPS1 RPL10A NUDT21 BMI1 TNFRSF8 NUP214 PKP3 RIPK3 S100A10 BANF1 SLC16A1 ANXA1 NPM1 MERTK SIRT6 SLC25A6 PDIA4 PGAM5 AHSG NFKB1 CCT8 RPS6 GPX4 PAK1 DAPK1 HSPBAP1 XBP1 SRSF1 RPS27L H2BC12 LGALS3 YWHAE IGF2BP3 DDX5 APOOL NRIP1 C7 CTSD CDC7 CALM1 XIAP SPATA2 HELQ HSPD1 CDC42BPG ULK1 HNRNPM EZH2 RPL27 FLII GSK3B STK38 CEP170 TBK1 PGLYRP1 TRIM28 SP6 PLEKHA5 CALM3 GLTP METTL3 PLK1 RPLP2 KCTD5 USP22 RBCK1 TPM1 GSDME RPS20 SLC25A37 AKNA GJA1 MYL12A TUFM FIP1L1 AGO2 TP63 SNRPE PTEN TLR3 PABPC1 PFKL RPS26 UBE2D3 ZNF146 IDH2 TICAM1 TXNIP HSPA1B FAF2 DRD2 ZNF7 COPS2 MYO1D BRAF CCT5 FADD CXCL5 TLE6 TNFRSF1A BIRC3 LGALS1 TAB2 OPTN RPL12 RBM25 RPS16 CCL2 CCT3 PPP1R12C DCD TPM4 CADM1 IGF2BP1 TRAF2 C5 PARK7 OBI1 PANX1 PYGM PTGES3 ATP2A1 RPL6 STING1 PKM ID1 PRPF8 KRT5 MLKL SFPQ RIPK2 MYO1B TUBA1B SSBP1 ACVR1B SRRM2 TNFSF12 STAT3 SRSF4 RCC2 RPL13A AIFM2 EIF4EBP1 SRC AXL CASP8 CBL CFLAR FNDC4 FAP TRADD TNRC6B IL4 TPM2 RALBP1 FPR1 CCNT1 PRKN TRPC6 ITPK1 ARHGEF2 H1-2 IDH1 KL SLC25A10 UBAP2 RPS24 GOLGA3 YTHDC1 UBE2L3 MIB2 AIM2 KRT18 COPA RPS14 BAG2 FASN TGFBR1 IQSEC1 ZNF24 RPS18 PADI4
Column: Table1.xlsx-Sheet1-Gene_Symbol
Caption: Click here for additional data file

Paper: PMC9469195
